Paper: PMC7759943
Source: Rummagene, which extracts columns of genes from supplementary tables. Genes are given as human symbols even where the study used another organism, and not in the table's order.

Column: genes-11-01397.nxml--Molecular_Genetic_Analysis
Genes (24): SETD2, PIEZO1, RLIM, PTCH1, FGFR3, TSC2, EPG5, BMP2, RAPSN, CHD7, DYNC2H1, ASPM, TMEM67, SOX9, COL1A1, PLCE1, RPGRIP1L, HRAS, CHRNA1, FGFR2, KMT2D, NIPBL, PKHD1, ALPL
